Paper: PMC6198520
Source: Rummagene, which extracts columns of genes from supplementary tables. Genes are given as human symbols even where the study used another organism, and not in the table's order.

Column: 12943_2018_896_MOESM1_ESM.docx-0-Unnamed_0
Caption: utilized to characterize global gene expression change upon knockdown of G9a in A549 and H**1**  Table S1. Differentially expressed genes in three G9a-attenuated lung cancer cells (DOCX 52 kb)
Genes (508): SAMD5, ZBTB5, TLR1, SARM1, NR0B1, DIXDC1, GABBR1, SLC6A17, CARMIL2, FBLN2, PLPP3, MAPK8IP1, SHANK3, CHPF, KRT15, TCFL5, RBM38, NSUN7, POT1, ACBD5, RIMS2, CREBL2, MEGF6, SGPP1, GPM6A, SCG3, MDK, TMBIM1, IL6ST, ZNF296, CARD6, SEC24B, SERTAD2, DPYD, PYGO1, HSD11B1, LMBRD1, HCN2, NECAP1, SLC9A6, CPE, SNTB1, E2F2, KLRG1, MAPK10, GUCY1B1, BSN, SYNPO2, ZSCAN18, ICAM5, RDH10, BLOC1S5, ZNF138, WNT5B, ZDHHC21, DPP4, WDFY2, UCK1, BLTP2, CCDC117, SCAMP5, KIF5A, HYCC2, SBNO1, GNB4, PTK2, CACNB4, GYG1, DISP2, CPNE8, IPO11, OTUD6B, PTBP2, ETNK1, NAB1, CORO6, SYN1, ABCG2, LAMA2, ZFP69B, RIMS3, MAST4, APC2, AKAP6, MAP2K4, ATF2, ZNF512, PPP1R12B, FHAD1, F2RL2, STARD9, COXFA4L3, ATL1, ELOVL6, GPR161, ZNF35, LOXL4, ARSD, GOLGA7B, CFL2, PGRMC2, TUBA1A, KCNG3, DDX60L, HNRNPH2, NOVA2, WDR7, KMT5A, MARCKS, STMN3, TMEM170B, RBM15B, NLGN2, KIF5C, CXADR, IGIP, SGMS2, CAMK2N2, AMMECR1, COQ5, GPC6, PXYLP1, TSPAN1, EMP2, TCN2, DCLK2, TM4SF18, POGLUT3, RNF38, ITPKA, PIGW, SNRNP27, TBX1, SCML1, SLC25A35, KCTD14, MTPN, EFNB3, GARNL3, LSM7, ADAMTSL4, HERPUD2, DFFB, S100A3, PCDHGB3, CNOT3, STEAP3, SLC10A7, CCDC68, RNF141, MAP4K5, CACNA1B, TSNAX, PRRC2B, SOCS4, SBK1, STC1, CPM, MOSPD2, TMEM140, TRIML2, PBXIP1, BIVM, RTN2, ECHDC1, SS18, IL31RA, CCDC43, GZF1, MAPK11, ANKRD13B, RASGEF1A, MDGA1, BCHE, TMEM117, ZSWIM8, ANXA9, GOLGA4, IL1RAP, SAMD13, FKBP11, PCDH18, DSC2, AQP3, RAB3B, MFSD6, PTPRM, IKZF2, DCP1A, HBEGF, RAD17, CFAP57, FERMT2, ETV1, TMEM183A, WSB2, DNAJC13, MAP2K1, KLHL15, VWA7, SF3B6, POPDC1, TCAP, H3C10, INSIG1, TOR2A, SLC41A1, LHX1, ASPHD2, KLHL28, ARL15, NHLRC3, KCNF1, RIPPLY2, ALCAM, BAK1, TBC1D13, PBLD, BET1, PASK, TMEM145, SORL1, CREB5, UHMK1, LRFN1, TLR6, SCN3B, CELSR2, TMEM198, NXPE3, GPX3, DNAJA2, REST, FNIP2, CD46, NCALD, ELOVL7, BLOC1S6, RBMS1, HS6ST1, NUDT15, CLTRN, LRRC8C, GBP2, CFAP91, KCNN2, CYB5R4, PPM1E, SLC68A1, PFN4, EFNA1, OSGIN1, AKR1B10, TERT, HMGN5, DNMT1, ASL, CCDC136, AASDHPPT, SEMA3E, NDUFA5, GPC2, IGF2R, CAB39L, ASIC1, HCN3, ADAM11, FUOM, TLL1, TGFB2, PPT1, THRB, MMP24, RAB36, PALD1, RHOU, PLAAT4, RPGRIP1L, CFD, KIAA1217, SNRK, PALM, SLC8A1, GXYLT1, SNCG, ANK3, HMGCL, GBP3, PPP1R1C, MYO18A, CADM2, SYPL1, CATSPER1, SYTL2, CPEB2, ANAPC13, LYPLA1, CAMLG, EPM2A, PAQR4, SCNN1A, AKAP8, SMPD1, YWHAH, MYL9, LRRC24, CHIC1, THUMPD1, LIMCH1, MOGS, PPM1K, G0S2, CIPC, PAFAH2, DPH6, MBLAC2, CADM4, DIRAS1, TDG, GAS6, FBXO45, DPY30, EEIG2, METTL27, CBS, FLRT3, RTN4R, BTD, ZNF470, C3orf80, NRAS, ELL2, TTC39A, EMC7, ZNF461, GIPR, CLDN1, AUNIP, CMTM1, GJB2, DXO, HECTD3, RADX, MAPK8IP2, ATOSA, SMIM8, BAIAP3, RRAGB, SPOPL, TGFB3, FYTTD1, COL11A1, PTAR1, STX2, FBXO41, PTX3, GEM, TMEM201, ZDHHC20, MTURN, UNC13D, MAST1, FAM171B, DDTL, ANGPTL4, PPFIA3, MEX3D, GPNMB, ACOT4, PAG1, QKI, FRMD3, RADIL, RAB15, EHMT2, TCEA3, LIPH, PIGV, ATP1A3, UNC13A, DYNLT3, LDHD, EID3, RAB39A, TMEM184B, PACS2, HSPB8, GPR137C, POR, HOMER1, DHX40, VEPH1, FRK, PODXL, NUDT9, BDNF, SAMTOR, ZYX, OVGP1, EDEM3, BIK, SNAP25, TMEM41A, ACSL5, BEST3, CHGB, NCR3LG1, LAT2, GBX2, GPR153, AIF1L, METAP1, HOXB9, TMCC3, ACOX2, ZNF548, SYTL5, PODXL2, KIRREL2, ARHGAP18, RNF125, SOX6, SRRM3, GLYCTK, MICU3, ATL3, TMEM38B, PHF1, UNC45A, FBXO48, THG1L, SDSL, B3GNT3, FBXL16, MARCHF4, ZBTB41, CDK14, CPLX1, WHAMM, HKDC1, NR1H4, TMF1, CACNA2D1, MED15, CLCN6, POLR3E, NDRG4, CALML4, FNDC3A, DENND6B, LARGE2, CNNM4, MFAP5, ADAMTS16, ZFYVE9, EML5, RMND5A, SFXN3, LAMC3, SRPX2, FBLL1, TMEM50B, NAP1L2, NT5DC2, C1QTNF6, SFT2D3, SHH, FAM221A, SCCPDH, PTBP3, POLR3GL, NAP1L5, CCDC32, ELAPOR1, TRAPPC14, YY2, CNTN1, CCN2, TTC13, H2AJ, RAB11FIP4, CLEC2B, MYLIP, DLGAP3, SYP, GALNT4, AMPD3, NCOA7, BMP2K, C18orf54, BICDL1, ATP8B2, TIMM17A, SPTBN4, SS18L1, DPYSL5, NUDT17, ANG, ACER2, SERPINA1, KIDINS220, GNG4, SGTA, POLD3, PTK7, PIGZ, GPD2, TAPBPL
